Paper: PMC3973586
Gene lists read by software from the paper's tables and supplementary files (Rummagene). Names were converted to human gene symbols, whatever the organism studied; row order is not kept.

Column: pone.0093641.pdf-1-Unnamed_0
Genes (6): DNMT3A AQP3 HSPA1A CDH1 SLC2A3 TJP1
